Paper: PMC10358265
Source: Rummagene, which extracts columns of genes from supplementary tables. Genes are given as human symbols even where the study used another organism, and not in the table's order.

Column: CAM4-12-13912-s002.pdf-3-Unnamed_1
Caption: characteristics of the 270 HCC patients included in this study are summarized in Table **S1**  Table S1–S6  Click here for additional data file
Genes (8): RB1, TP53, ARID2, CDKN2A, CTNNB1, TERT, ADGRB1, ARID1A

Column: CAM4-12-13912-s002.pdf-4-Unnamed_1
Caption: characteristics of the 270 HCC patients included in this study are summarized in Table **S1**  Table S1–S6  Click here for additional data file
Genes (8): ARID2, CTNNB1, ATRX, KIT, ZFHX3, TSC2, RB1, TP53

Column: CAM4-12-13912-s002.pdf-5-Unnamed_1
Caption: characteristics of the 270 HCC patients included in this study are summarized in Table **S1**  Table S1–S6  Click here for additional data file
Genes (10): CDKN2A, SETD2, ADGRB1, TERT, CTNNB1, ADGRB3, ATRX, TP53, ARID1A, MEN1

Column: CAM4-12-13912-s002.pdf-6-Unnamed_1
Caption: characteristics of the 270 HCC patients included in this study are summarized in Table **S1**  Table S1–S6  Click here for additional data file
Genes (9): TERT, TP53, ADGRB3, TSC2, AXIN1, TRIM26, TPRN, ADGRB1, ARID1A

Column: CAM4-12-13912-s002.pdf-7-Unnamed_1
Caption: characteristics of the 270 HCC patients included in this study are summarized in Table **S1**  Table S1–S6  Click here for additional data file
Genes (8): TSC2, ARID2, AXIN1, ARID1A, CDKN2A, TERT, ADGRB3, TP53

Column: CAM4-12-13912-s002.pdf-8-Unnamed_1
Caption: characteristics of the 270 HCC patients included in this study are summarized in Table **S1**  Table S1–S6  Click here for additional data file
Genes (8): ADCY5, TP53, ADGRB3, ADGRB1, RB1, AXIN1, ARID1A, CTNNB1

Column: CAM4-12-13912-s002.pdf-10-Unnamed_1
Caption: characteristics of the 270 HCC patients included in this study are summarized in Table **S1**  Table S1–S6  Click here for additional data file
Genes (9): ADGRB1, CTNNB1, TERT, TP53, KIT, ARID1A, MEN1, ARID2, AXIN1

Column: CAM4-12-13912-s002.pdf-11-Unnamed_1
Caption: characteristics of the 270 HCC patients included in this study are summarized in Table **S1**  Table S1–S6  Click here for additional data file
Genes (8): ADGRB1, CTNNB1, ADGRB3, TSC2, ARID1A, TP53, SETD2, TERT

Column: CAM4-12-13912-s002.pdf-12-Unnamed_1
Caption: characteristics of the 270 HCC patients included in this study are summarized in Table **S1**  Table S1–S6  Click here for additional data file
Genes (5): TERT, AXIN1, CTNNB1, RB1, TP53

Column: CAM4-12-13912-s002.pdf-12-Unnamed_6
Caption: characteristics of the 270 HCC patients included in this study are summarized in Table **S1**  Table S1–S6  Click here for additional data file
Genes (6): CAT, GGCT, GLS, GCG, TBXT, GLYAT

Column: CAM4-12-13912-s002.pdf-13-Gene
Caption: characteristics of the 270 HCC patients included in this study are summarized in Table **S1**  Table S1–S6  Click here for additional data file
Genes (8): CTNNB1, TP53, ARID2, TSC2, ADGRB1, ADGRB3, TERT, AXIN1
